Paper: PMC9578226
Source: Rummagene, which extracts columns of genes from supplementary tables. Genes are given as human symbols even where the study used another organism, and not in the table's order.

Column: 13036_2022_Article_303.nxml--Gene
Caption: specific hDPSC genes after cells were exposed to the osteogenic induction medium. Briefly, after 2**1**  List of primers sequencesBMP2ReverseBGLAPRUNX2SPARCGAPDH
Genes (5): BGLAP, BMP2, GAPDH, RUNX2, SPARC
